Gene lists read by software from the paper's tables and supplementary files (Rummagene). Names were converted to human gene symbols, whatever the organism studied; row order is not kept.

Genes (11): CD163, IRF1, IRF5, JAK2, KLF4, MRC1, NLRP3, SOCS1, STAT1, STAT6, TLR4
Column: ijms-26-00429.nxml-Table_2-Gene

Paper: PMC11721051
